Source: Rummagene, which extracts columns of genes from supplementary tables. Genes are given as human symbols even where the study used another organism, and not in the table's order.

Genes (5): TGFA, IGF1, EGF, FGF7, VEGFA
Column: bioengineering-09-00712.nxml--Growth_Factor_Cytokine
Caption: more than 1 phase. There are also other signaling molecules involved in wound healing. **Table 1**  Cytokines and growth factors involved in wound healing and their functionsIL-1β, TNF-α and IL-6PDGFTGF-betaTGF-alphabFGF (FGF-2)KGFEGFIGFVEGF

Paper: PMC9687874
